Paper: PMC5810270
Source: Rummagene, which extracts columns of genes from supplementary tables. Genes are given as human symbols even where the study used another organism, and not in the table's order.

Column: fimmu-09-00157.nxml--Markers
Caption: MFI (both with and without PPD stimulation) of various Treg and Th17-associated markers (CD4, CD2**5**)  Markers and cellular subsets evaluated in the studyTreg subsetsCD4CD25CD39CD127FoxP3IL-10TGF-βIL-17A
Genes (5): IL7R, IL17A, IL10, ENTPD1, CD4
